Paper: PMC7760840
Source: Rummagene, which extracts columns of genes from supplementary tables. Genes are given as human symbols even where the study used another organism, and not in the table's order.

Column: marinedrugs-18-00601.nxml--Gene
Caption: cDNA Synthesis Kit (TaKaRa, Shiga, Japan Japan) following given instructions. (Primers are indicated in **Table 4**)  Sequence of the primers used in the studyGAPDHTLR2TLR4IL-1βIL-6TNF-αiNOSCOX2
Genes (5): GAPDH IL6 MT-CO2 TLR2 TLR4
